Paper: PMC10659008
Gene lists read by software from the paper's tables and supplementary files (Rummagene). Names were converted to human gene symbols, whatever the organism studied; row order is not kept.

Column: 40001_2023_Article_1523.nxml--ELOVL_family_member
Caption: expression is repressed by MYCN Proto-Oncogene (MYCN) associated with good prognosis in glioblastoma patients [**5**]  Involvement of ELOVL family members in cancer progression and tumor biologyELOVL1ELOVL2ELOVL3ELOVL4ELOVL5ELOVL6ELOVL7
Genes (7): ELOVL1, ELOVL2, ELOVL3, ELOVL4, ELOVL5, ELOVL6, ELOVL7
